Gene lists read by software from the paper's tables and supplementary files (Rummagene). Names were converted to human gene symbols, whatever the organism studied; row order is not kept.

Genes (80): FSTL3, HLA-E, EDN1, CXCL14, MFAP4, STAT1, PLA2G2A, ADM, FABP4, CCDC80, SVEP1, EPYC, WFDC2, IGFBP7, B2M, HRC, CRP, IRF6, ANGPT2, TNC, C9, SLIT2, CXCL12, FST, COL4A1, CHST15, COL18A1, GAS1, PCDHGA12, MMP2, CXCL9, NPPB, CFD, CST3, CD300C, CLSTN2, GABARAPL1, ADIPOQ, CD300E, SPRN, FGF23, RSPO4, IGFBP2, HAVCR1, VEGFD, TAGLN, ICAM5, TNNI3, SPP1, CD59, ACTA2, SPON1, PAFAH1B2, APOF, PLAUR, SFRP1, GDF15, SLPI, IL17RA, TMPO, IGFBP1, POSTN, IL6, CD93, CILP, IBSP, ESM1, EPHA10, RSPO3, SMOC1, TNFRSF12A, PTN, DCTPP1, CLSTN3, THBS2, WARS1, LTBP4, CHRDL1, HSPG2, PAPPA
Column: JCMM-29-e70760-s001.docx-2-AF-positive_associated_protein_3

Genes (24): LTB4R, IGDCC4, DLK1, WFIKKN2, ASPN, ART3, LRRC24, BCAN, ATP1B1, IGF1, AKR1B1, RASA1, NELL2, RET, PROC, SERPINA6, PTK2B, ADAMTS13, FCN3, PIANP, SPAST, UST, CKS1B, LRTM2
Column: JCMM-29-e70760-s001.docx-3-AF-negative_associated_protein_3

Genes (12): NPPB, SPON1, IGFBP7, IGFBP1, RSPO4, SVEP1, TAGLN, ANGPT2, PLAUR, IGFBP2, GDF15, ADM
Column: JCMM-29-e70760-s001.docx-4-Gene; JCMM-29-e70760-s001.docx-9-Gene_symbol

Genes (7): TAGLN, PLAUR, ADM, ANGPT2, SVEP1, IGFBP1, GDF15
Column: JCMM-29-e70760-s001.docx-5-Gene

Genes (7): PLAUR, TAGLN, NPPB, ANGPT2, IGFBP2, IGFBP7, IGFBP1
Column: JCMM-29-e70760-s001.docx-6-Drug_target

Genes (11): PLAUR, TAGLN, SVEP1, IGFBP1, RSPO4, NPPB, ADM, GDF15, IGFBP7, ANGPT2, SPON1
Column: JCMM-29-e70760-s001.docx-8-Protein

Genes (11): ANGPT2, GDF15, IGFBP2, PLAUR, IGFBP1, TAGLN, SVEP1, ADM, RSPO4, IGFBP7, NPPB
Column: JCMM-29-e70760-s001.docx-9-Gene_ID

Genes (9): TAGLN, PLAUR, RSPO4, IGFBP2, GDF15, ANGPT2, IGFBP7, SPON1, ADM
Column: JCMM-29-e70760-s001.docx-10-Gene

Paper: PMC12324954
